Paper: PMC12081701
Source: Rummagene, which extracts columns of genes from supplementary tables. Genes are given as human symbols even where the study used another organism, and not in the table's order.

Column: 41467_2025_59578_MOESM6_ESM.xlsx-RNA-Seq-Gene; 41467_2025_59578_MOESM6_ESM.xlsx-RNA-Seq-GeneName
Genes (189): ZNF669 BMP6 CAMK1G JPH3 MYO5C DPYD ANXA8L1 ENPEP HAPLN3 WNT11 ITGA2B ALPI LOXL1 ISM1 PLA2G4A DLX3 PRR5L PZP KLK1 RUMY3 ACVRL1 FGFBP1 AFAP1L1 CRISPLD2 MAMDC2 IQCN PAQR5 KANK4 PCSK1 H4C14 CALHM3 FES FBXO32 TMTC2 MCF2L ISG20 PCDH7 SSC5D CPZ CYP24A1 PLEK2 AOX1 SLC30A3 GOLGA7B SPOCK1 C4BPA SMPDL3B ZFP3 KLF4 COL6A1 MOSPD1 TMEM156 ADIRF BATF3 PSG4 ADORA1 TLL1 GRIP2 MGLL PTPRH SLITRK5 PHLDA2 DKK1 TBKBP1 NKAIN1 AOAH TRIML2 CRIP1 HNF4A TNC ARHGAP17 SVEP1 KRT10 HPCA PTGS1 TFRC S100A3 BCAN NTN1 MN1 GRIK2 CACNB2 NKD2 RYR2 PRMT3 NPY4R SEMA3C UNC5B LIPH ST14 GPR78 PLCB1 A2M DUSP10 RND1 HRH1 DYNC1I1 MFGE8 ITPR1 TMC8 MYH10 MATN3 ANXA8 TGFB2 CCDC116 MCTP2 LURAP1L ABCA8 SPON2 MAFB PLIN4 BLACAT1 CHRD ROBO3 PHOSPHO1 DNAJC12 SCN1A SEMA6D CREG2 MME ADRA2B TIMP3 GRK5 KCNQ2 ATAD3C SMDT1 SORCS2 EDA IFI16 TMEM178B RNF150 PIEZO2 HBE1 NECTIN3 KALRN TNFAIP3 PLEKHG4B ADAMTS4 MAP1A THPO VGLL3 PRDM1 PHF24 EDNRA NDUFA6 ALPK3 FAM50B AGXT NEO1 SOAT2 NYAP2 FA2H GIPC3 ANKRD33B HPD IL18R1 PDE3A TP73 LIF SCN9A GPC5 CA9 TMEM54 PTN NCAM2 ACTRT3 ARID5B RETREG1 VAV3 VIT STXBP6 TRAPPC3L SYN3 BMPER S100P LARP6 GJA5 ALPK2 CYP1A1 LYPD3 ARHGAP24 TLE1 KLF8 MCTP1 PPIC MGP C3 MAL2 WFDC1
